Paper: PMC7537965
Source: Rummagene, which extracts columns of genes from supplementary tables. Genes are given as human symbols even where the study used another organism, and not in the table's order.

Column: 11095_2020_2930_MOESM1_ESM.xlsx-S1_BCG-CGS-Table_S1_Consensus_gene_signature_for_the_BCG_vaccine_BCG-CGS
Caption: based on GEO’s dataset GSE58636 (26). Details on BCG-CGS signature are found in Table S**1**  (XLSX 610 kb)
Genes (22): AIF1 CCL20 CCL24 CCL3 CCL3L1 CSF1R CSF2 F3 FCN1 FPR3 GPR162 IFNG IL1A IL24 IL36G IL6 LYZ MMP1 RNASE6 TGFBI TNF VMO1

Column: 11095_2020_2930_MOESM1_ESM.xlsx-S4_Key_Hubs-Unnamed_3
Caption: based on GEO’s dataset GSE58636 (26). Details on BCG-CGS signature are found in Table S**1**  (XLSX 610 kb)
Genes (198): AAK1 ABL2 ACTL6A ACTN4 ADORA2B AIFM1 ANGPTL4 ANK2 ANK3 ANO1 ANXA1 ARHGEF6 ATF6 ATOH8 BATF3 BCL6 BGN BHLHE41 BLVRA BRD4 CAMK2G CAMK4 CASP1 CCNT1 CDC73 CDH1 CDK3 CDK4 CDK6 CDK9 CDKN2A CEBPB CHEK1 CHRFAM7A CHRNA7 COMMD1 CPEB4 CPSF4 CRTC2 CRYAB CTF1 DACH1 DDIT3 DDX19A DERL1 DHX9 DND1 DPF3 DTX4 DUSP22 EGFR EIF3H ELL ETV6 FAF1 FEM1B FLI1 FOS FTH1 GLI2 GLRX GNA12 GNB1 GNG2 GTF2B HAND1 HAND2 HBEGF HES6 HEY1 HIC1 HOMER3 IFNB1 IFRD1 ING4 IRAK1BP1 ITPR1 JAG1 JUN JUND KDM2A KHDRBS1 KLF11 KLF9 KLK6 KPNB1 KRT18 LCP2 LRIG2 LTBR MACROD1 MAFK MAGEC2 MAP3K14 MAP3K2 MAP3K20 MAP3K8 MATR3 MCAM MCM7 MED25 MED27 MIER1 MIER2 MIF MRTFB MUC1 NAT10 NFAT5 NFKB1 NFKB2 NFKBIE NFKBIZ NLRC4 NME1-NME2 NME2 NOL3 NOTCH1 NOVA1 NR2C2 NR2F2 OGG1 OTUD7B PAWR PCLO PDCD4 PDIA3 PDLIM1 PHF20 PKM POT1 PPARG PPIA PPIB PRDX1 PRKACA PRKACB PRMT6 PSMD10 PTAFR PTPN14 QKI RAB13 RAD52 REL RELA RELB RGCC RGS2 RPS6KA5 RPS6KB1 RUNX1T1 RUNX2 RXRA S100A9 SAT2 SIGMAR1 SIRT5 SMARCA4 SOCS5 SORT1 SOX10 SOX11 SP1 STAP2 STAT2 STAT3 TAF4B TAF6 TCF21 TERT TESC TGFB1 TLE5 TMEM119 TOE1 TP53 TPD52 TRAF1 TRAF5 TRIM28 TRIM7 TRIP6 TRPS1 TSC22D3 TSHZ3 TXNIP TYK2 UACA UBTF USP28 USP8 UXT ZFP36 ZMYND8 ZNF274 ZNF516 ZNF521

Column: 11095_2020_2930_MOESM1_ESM.xlsx-S10_HighConfidenceHits-Table_S10_The_list_of_common_hits_from_CMap_and_causal_reasoning
Caption: based on GEO’s dataset GSE58636 (26). Details on BCG-CGS signature are found in Table S**1**  (XLSX 610 kb)
Genes (30): ADORA2B BRD4 CDK4 CDK9 CDKN2A CPSF4 DDIT3 EGFR EIF3H GTF2B HEY1 IFNB1 KLF11 NFAT5 NFKBIE NR2C2 OGG1 PDLIM1 PPIB PRKACA PRKACB PSMD10 REL RELB SIRT5 SOX11 STAP2 TGFB1 TYK2 ZFP36

Column: 11095_2020_Article_2930.nxml--Gene_symbol
Caption: that explains the transcriptional changes. Top five statistically significant inhibited key hubs included HEY1, DS**I**  Top Thirty Key Hubs Predicted by Causal ReasoningHEY1PHF20TSC22D3TAF6GLRXJAG1RUNX2NOTCH1HAND1PRMT6MIR129–1SOX10HAND2RPS6KA5USP28FOSUBTFMIR520ETMEM119MACROD1CAMK2GMIR4500MIR4516NME2KLF11MIR320D1
Genes (21): CAMK2G FOS GLRX HAND1 HAND2 HEY1 JAG1 KLF11 MACROD1 NME2 NOTCH1 PHF20 PRMT6 RPS6KA5 RUNX2 SOX10 TAF6 TMEM119 TSC22D3 UBTF USP28
